Paper: PMC4317931
Gene lists read by software from the paper's tables and supplementary files (Rummagene). Names were converted to human gene symbols, whatever the organism studied; row order is not kept.

Column: cas0105-0802.nxml--Symbol
Caption: assigned the downregulated genes to KEGG pathways using the GeneCodis program (http://genecodis.cnb.csic.es) as described previously.(12,1**5**)  Downregulated genes involved in focal adhesion pathway by si-LASP1 transfectant in PC3 cellssiLASP1 transfectantZYXCOL4A6LAMB2ERBB2ITGA3COL4A5TNXBCOL5A2SHC2AKT1LAMA4RAC3COL6A2COL5A1ITGB4LAMB1THBS3PPP1CB
Genes (18): CRABP1, ABI3BP, HLF, CPAMD8, VSTM2L, HSPG2, CTSF, MMP1, NEBL, KLHDC9, NUDT8, CGREF1, ADAMTS13, FABP5, FAM20A, SPARC, LASP1, KRT15

Column: cas0105-0802.nxml--Gene_symbol
Genes (18): SHC2, LAMB2, COL6A2, PPP1CB, RAC3, COL5A2, TNXB, LAMB1, AKT1, ITGB4, ZYX, ERBB2, ITGA3, COL5A1, COL4A5, LAMA4, THBS3, COL4A6
